Paper: PMC6133171
Gene lists read by software from the paper's tables and supplementary files (Rummagene). Names were converted to human gene symbols, whatever the organism studied; row order is not kept.

Column: 125_2018_4687_MOESM2_ESM.xlsx-Sheet1-Unnamed_0
Caption: genes (log2 fold change [FC]2, false discovery rate [FDR] <0.05) (Fig. 6a, ESM Table **4**)  (XLSX 43 kb)
Genes (237): RPGRIP1L, BMP8A, RSPH9, CTSK, RNASET2, ZNF614, FLRT2, EIF4E1B, HOMER2, FBXO2, IFT70A, PNLIPRP1, SLC26A6, TMEM185B, FRMD8, SERPIND1, GIN1, MYLIP, CCDC102B, SREBF1, TMEM91, ABCC9, ZNF154, MAMSTR, ABCC1, CTDSPL, PRDM16, JOSD2, RALYL, COL15A1, ZMYM1, ZNF594, NFKBIB, CARMIL1, RNF187, PPP1R13B, NAA10, KPNA4, PPP1R36, ZNF329, TEF, ERICH6, COL14A1, MXD4, LDHD, SNAI1, MCF2L, SELENOI, RERG, TRADD, ARID3A, TRIM11, MIER3, FBLN7, PRMT7, PLXND1, BTBD8, PIK3R1, SH2D3C, CDK9, MCM5, BIK, ZYX, CCDC198, PDZD2, PCDHB5, ZRANB2, GJB1, EPCIP, ZNF577, PLCB1, MFAP4, NDUFAF6, CSRNP3, KRT5, BANK1, TK2, TENM2, SCARB1, S100A8, CDNF, ZNF189, SOX4, HLA-DOB, MAP2K6, ZNF532, TNFSF15, EXPH5, ZNF467, SULF2, ELK4, SPG7, PDK3, AFAP1L2, PHLDA3, ST6GALNAC6, NF2, C9orf152, R3HDM1, DOCK7, PLCE1, MAP3K15, HGSNAT, CGN, ZBTB47, SLC43A1, ZNF446, EHD2, TANGO6, PYROXD2, ATP2B1, LCLAT1, MRPL4, NARS2, PCK1, GLS2, ADM2, AGO1, TMEM184A, CTNNA2, ZNF527, HSF4, ZNF180, KCNJ16, ZC3H4, RAB11FIP3, KMT5A, ARRB2, PRTFDC1, PDZD8, KDM4B, PHLDB1, SLC4A8, RAPGEF5, ADCY10, HAP1, ZDHHC5, HIP1, SPIRE1, VASP, EGR1, GAS2, ARHGEF16, SEMA4C, MCAM, CASP5, ZNF846, BAHD1, RBKS, PLPPR2, ADCY2, NADK2, SREBF2, EFHD2, RWDD4, MFSD1, MCMBP, BLTP3A, HDAC7, SYVN1, LTF, BCL3, MMP16, MAP3K4, KIRREL3, MB, CNFN, BCL7B, MFAP2, SULT1A1, UNC79, SEZ6L, GTF3A, RPS15A, CCM2, FOXP4, FAM171A1, PDE8B, DCAF4, BMP1, MNT, MYT1L, PARP10, XDH, ITGB4, ZNF85, CARD11, MED22, FUCA2, HRAS, ORAI3, NPEPL1, VTN, SERINC5, APOD, MINDY4, CRH, ACP5, B9D2, OLFM4, PITHD1, EFCAB6, PPP1R37, PALS1, LRCH1, DPT, SLC6A4, GABRP, EPG5, SEMA4A, ZNF182, MZF1, TBC1D20, RACGAP1, S100P, EFEMP1, ELAPOR2, GSTA2, SIDT2, PDZK1, SAXO2, COL6A3, SRSF2, XPO4, ENC1, FGF9, SLC17A6, ZNF726, TSPAN13, DEFB1, ITGB3BP, RIDA, ZNF350, ERI3, ATXN2, ZNF200, PACS2
